Paper: PMC7787775
Source: Rummagene, which extracts columns of genes from supplementary tables. Genes are given as human symbols even where the study used another organism, and not in the table's order.

Column: ECAM2020-8877295.nxml--Abbreviation
Caption: G-Rh2 showed relatively higher scores, compared with G-Rg1, G-Rb1, and G-Re (Figure 4(b)) (see **Table 2**)  Full names and abbreviations of the 25 target proteins in the DDI-CPIFGFR2CSNK2A2KDM1AVCPPRKCILYNVEGFR2CSNK2A1CASP8GSK3BCSF1RMAPK9PRKCBEGFRNGALPRKCAPTK2BCDK2EHMT1EHMT2PIRPRKCQAKT2PIM1HCK
Genes (25): MAPK9, GSK3B, PRKCI, CSF1R, LCN2, PRKCA, PRKCB, PTK2B, KDR, EHMT1, HCK, CSNK2A1, CDK2, LYN, KDM1A, FGFR2, VCP, CASP8, PRKCQ, PIM1, EGFR, PIR, EHMT2, CSNK2A2, AKT2
